Source: Rummagene, which extracts columns of genes from supplementary tables. Genes are given as human symbols even where the study used another organism, and not in the table's order.

Genes (6): DLX6, DLX5, DLX4, DLX3, DLX1, DLX2
Column: ijpr-16-074.nxml--Unnamed_0
Caption: 7. Aerodynamic properties of some selected batches of chitosan based microparticles are shown in **Table 5**  Aerodynamic properties of the chitosan polyelectrolyte complexes based microparticles (mean ± SDDLX2DLX5DLX7DLX8DLX9DLX10

Genes (3): DLX2, DLX5, DLX4
Column: ijpr-16-074.nxml--Batches

Paper: PMC5423235
